Gene lists read by software from the paper's tables and supplementary files (Rummagene). Names were converted to human gene symbols, whatever the organism studied; row order is not kept.

Genes (1509): CAMK2N1, SEMA6B, CAMSAP2, MAP3K5, EDC3, CLCC1, FCHO2, ARK2C, GRM3, GNA13, ARFGEF1, RAP2B, EDEM3, SPCS3, LPP, JAG2, CCDC178, BECN1, SH2B3, PLAGL2, GRIA4, DLGAP1, C20orf202, RORA, LYST, NXPE3, ZNF382, CALCR, TIMM8A, SNX33, ETNK1, FBXO45, ANKHD1, RREB1, NUFIP1, FRZB, ZC3HAV1, NF1, SCAF11, DDX6, MCF2L, RASA1, MEX3B, HOXB7, SH3PXD2A, AAK1, ZNRF1, ARID5B, ST8SIA4, SEC23A, STX12, DCTN4, PDP2, CIT, BIVM, CD59, CDCA7, SSR1, ARMC1, FAR1, NEUROD6, CAPRIN1, PLEKHO2, METAP2, DLGAP4, BCL6, LRP6, PTPRD, ZBTB44, BRWD3, SLC35F5, DCLK1, TPK1, MIER1, FZD6, B4GALT6, BCOR, AP2B1, TMEFF1, TBC1D10B, CELSR3, RARB, RAI14, PTP4A1, LIN28A, GATM, NAGPA, TOP1, TVP23B, ZCCHC24, ATAD2B, RASSF8, SEC23IP, TAOK1, ELL2, FAM81A, DPP8, NPY2R, SCN1A, RCOR1, CILK1, DENND6A, RASGEF1B, LAMP2, SLC1A3, SULF2, OSTM1, TSN, NFIA, B4GALT5, TOMM20, MEIS2, RBMX, DGKE, TNPO1, ROCK2, YTHDC1, PIP4K2A, CPEB3, BRMS1L, JARID2, CLCN5, CDC14B, ZFX, ICA1L, TBPL1, USP37, FAM13B, BCL11B, KMT2C, RANBP3L, PANK3, ZFC3H1, ANKH, NHS, ELAVL2, FGF7, CACNB4, CNOT6, INTS8, BMPR2, SLC35F3, PAFAH1B2, BRD8, ASH1L, NRBP1, TNFSF11, UBE2D2, NUS1, RUBCNL, MINPP1, GRB10, TET1, HCFC2, SAP30, CBX3, TAX1BP1, TAF4B, MAP3K19, CUL4B, PCDH19, ZCCHC10, LMBR1, WIPF1, LDLRAD4, CBLB, EPHA4, RSBN1L, GARRE1, NFIB, DBF4, POP1, DNAJC19, TSC22D2, INVS, TMED2, ZDHHC20, CAST, PTGR2, NECAP1, RFX2, FUBP3, BCL11A, CAPN5, ZBTB39, CCP110, DOP1B, DSTYK, BTBD7, HS6ST2, FAM107B, TASOR, PGR, CADM2, DPYSL2, HEPHL1, HAUS2, CEP76, C4orf46, ELK3, DNM1L, STK26, CEP63, PDK4, CLOCK, UBQLN2, HOXA13, GOSR1, TASP1, TWF1, CELF2, OSBPL8, ARPP19, ROR1, CAMK4, C5orf24, ZBTB11, MBNL3, POGLUT3, ZNF24, TP53INP1, ABRAXAS2, PTPDC1, SH3RF1, SGCB, METTL4, GK, RIMBP2, JPH4, EMB, PSD3, ACVR1, ERLIN1, TUSC3, MTX3, CSAD, PGCKA1, TOR1AIP2, MYBL2, VAV3, PCNX1, SERBP1, FAM91A1, SLC25A33, DOK6, YPEL2, PRLR, EBF1, USP6, MYO5C, SMARCD2, EEA1, USP6NL, EED, ZDHHC17, ADAR, NSL1, EP300, FOXG1, RASSF6, MOG, MLLT10, DPY19L4, CARS1, PFKFB2, KRAS, CRKL, COL15A1, ZMYND8, PLPPR4, SSX2IP, NPAS3, ZDHHC21, ERGIC2, CHD7, IREB2, DDAH1, MTHFR, PHACTR2, DDIT4, ARID4B, RIMKLA, PI15, SLC38A1, SOCS1, CCKBR, WNK3, AP4E1, RAB32, RASAL2, PPARGC1B, SAMTOR, FBXO34, UBE3C, MAST4, GPR137C, SSH2, SGTB, ADAMTS5, SIX1, PUM2, SEC24A, ATXN7L1, RNF19A, NCOR1, TRAK1, TXNDC5, MBOAT1, ANKRD6, ZNF217, TMEM106B, SNX10, PRUNE2, DLST, ITGB8, SOX9, GTF2H1, RAB22A, RAB38, ILDR2, STX16, GNA12, SGMS2, MICAL1, LSM14A, RFX7, TOB1, GNAI2, SLC36A1, ARHGAP28, B3GNT5, OSBPL6, EIF1, IER3IP1, NEDD4L, CAP1, E2F3, FGFR3, DNAJB4, TRIM2, EPHA7, KIF16B, LRFN2, TNPO3, NPAT, PSIP1, GNPTAB, ZBTB18, IRS2, WDR76, TTBK1, ZNF714, ARHGEF6, FCRL5, UBE2D3, LMBR1L, CCDC71L, MZT1, RAB2A, DOLPP1, MAP3K12, CACYBP, IFT70A, RCBTB1, EIF2AK1, ATXN7, GMEB2, ITGA6, FRMD6, RAB23, GMNC, CISD1, PTGER2, YES1, HERC3, MAPK6, GCNT2, SAMD12, SLC17A8, SNAI1, TNFSF10, LIMD2, SMCHD1, SCN3A, CASR, SDAD1, DEXI, RAP2C, CBFB, RNF216, GBP1, TIMP3, DGKZ, ADAT2, NDEL1, SIX4, S100PBP, TAB2, TLL2, PHC3, PPP1R9A, GLCCI1, CLCN4, SELENOT, SPEN, NR4A2, TMED10, SOX13, DMRT1, VAT1L, NIN, DDX3X, TBX3, MIA3, COL13A1, MECP2, ERAP1, MPRIP, KMT5B, UBQLN1, SLITRK3, CDK12, MTR, CALB2, IRF4, IL1RAPL2, REV3L, LGI2, RAB3IP, GOT1, KLF3, GALNT2, VKORC1L1, EGLN1, BAZ2B, SCYL3, CCNK, ZFAND5, NRCAM, AMOTL2, PRDM1, RUNX1T1, ATP2B4, RAB10, COXFA4, PURA, SLC7A10, FAM133A, GNL3L, ISCU, ASB3, KCTD4, JADE1, CDKN1B, MOSPD2, SLC7A6, ABI2, GCLC, CHMP2B, MCCC2, IDH1, FOXD1, NFYA, ARF4, CAMK2D, TMEM170B, EPB41, SMG1, MARK1, CPEB4, LRCH2, ETS1, PARP16, MLLT6, CCNE2, USP22, GFPT2, SYNJ2, TRIM37, ERMP1, LYRM2, ATMIN, WDR72, SOX4, ZNF521, SMG7, DAZ3, TEAD1, SEMA3A, ALG9, MRTFB, LMLN, CELF3, PIGA, SALL1, PPP3CA, TMEM121, REV1, ARMH3, INIP, CDC73, NDUFA10, PPID, IKZF2, ZFHX3, LIMCH1, P4HA1, LRRTM2, AHCYL2, ZKSCAN1, FUCA1, ANO4, CCNT2, TMEM45B, OVOL1, AP2A1, PRPF40A, DEPDC1B, YIPF6, PIK3CD, ADAM9, FBXL17, HSPA5, GABPA, CSNK1E, OSBPL11, SESTD1, DOCK7, FOXP1, ATG12, BCL2L14, CAB39, OXR1, UBR3, FBXL20, RNF150, GFM1, FRMPD1, NR3C1, UBE2I, LTN1, RO60, SP4, ABLIM3, TRIM67, MBD1, MTDH, ATP2A2, NFAT5, SNX18, TRPM7, DNAJC27, GORAB, PTGFRN, MLXIP, GLDC, ASPH, SEC62, ZBTB10, CAT, SATB2, SLC38A2, TMEM47, TGFA, BTBD10, FBXO33, CD2AP, TRDMT1, ADAMTS3, ERBB4, NR2C2, ODF2L, GRM5, PLAG1, CCDC97, PAWR, CYTH1, RIF1, REEP1, XPO7, ATF2, PRKAA1, ITGB3, PTPN13, TBL1XR1, ANGPT2, UBA6, ANTXR2, LSS, SYNGR3, ZNF430, SUB1, RGL1, USP32, LRRC8D, GAN, ATG16L1, PPP1R12A, ACTC1, SH3TC2, ACAP2, RTN4R, ATP11C, CNKSR2, RHOB, CARF, MEOX2, ANKFY1, RNF24, ADAM12, CFL2, C1GALT1, TCF7L2, SPAST, GALNT13, ABHD2, MKRN3, LHX8, APC, SHISA9, PAPOLA, ESCO1, PRDM10, NDC1, GNAO1, RMDN1, EML4, VANGL1, USP1, COL9A3, ARID1A, SP3, LRRC8C, BCLAF1, STAG2, TBC1D23, YAP1, GOLGA4, MEAF6, VPS37A, IL33, STXBP5, P4HA2, PTPRK, SELENOW, CUX1, PPIL3, RUNDC3B, ATXN1, SCN8A, GPR180, FAABTP, UBN1, C6orf62, RFX6, POU4F1, MOB1B, HOOK3, ANP32E, RRAD, STXBP1, ARF6, OTUD6B, HMGA2, FAP, GNG10, SENP6, CRTAP, EXTL2, KDM3A, MBNL2, FXR1, NHLH2, TMEM178B, TNRC6B, NAPG, NCKIPSD, SLC26A2, DNAJA2, LCORL, LAMA4, DLL4, ZBTB7A, CBX2, MAF, MARCHF6, STAU1, LARGE1, ADORA2B, MTHFD2, CHURC1, ATP2B1, CDC37L1, NCKAP1, SH3GLB1, TTC33, ACTR1A, NAALADL2, RBM7, C1S, FBXO11, PLS3, ADCY1, RAB11A, ATP5MC3, BNC2, RALB, GRIA2, SLC25A36, CFDP1, DHFR, LRRC58, MFSD6, SETD3, TMCC1, HLA-B, UBE2G1, SHOC2, MTF2, MICOS10, AVEN, DORIP1, INO80D, TIA1, TCEANC2, AP3S1, FKBP3, FAM110B, SSR3, SLAMF1, EDNRA, CPED1, NUDT11, AZIN1, SHTN1, SCML1, UBE2J1, TMOD2, UBN2, NRP1, SRP72, FGF5, SLC35A5, PRTG, TET2, CDK19, FLRT3, ATRN, SRSF4, R3HDM1, RAP1B, XPNPEP3, BRD10, SASS6, UBE2D1, PRKAA2, PDSS1, TMEM167A, LIN7C, KCTD5, SETD5, ZNF148, KLHL15, GLI2, RAB15, PRKAB2, SRSF10, CEP170, STIM2, SYNC, CPD, ME1, GPR158, GK5, ABCA1, RSBN1, EXOC8, OSBPL3, TENT2, GPCPD1, YOD1, MAN1A2, TSFM, QTRT2, HDAC9, SLC30A1, KLHL2, ATP9B, FLT1, TSLIG3A, QKI, STRN, KCNK10, PAAF1, COL12A1, MECOM, DESI2, WDR7, GNAI1, SCAMP1, ANKRD13C, ARL4A, GID4, PDE4D, GOLGA8B, PLEKHM3, VCPIP1, BDP1, ATG5, RNF125, IGF1, GABRB1, ZBTB41, HOXA1, FRYL, SOBP, CYB561, RABGAP1L, XPO1, IGF1R, PDS5B, EGR1, NSD2, MAP3K4, PON2, ATP8A1, TTLL7, VGLL3, SLC7A11, KHNYN, CA10, ABI3BP, PDCL, RAD23B, WASL, NFKB1, RNF19B, BRD1, FBXO32, NR5A2, CSTF3, NACC2, JAKMIP2, SEPTIN7, PCGF3, KANSL1L, RAVER2, UBAC1, UTP25, PPP3R1, EIF5A2, PLCL1, SLC35D3, SLC12A2, HMGN4, KATNBL1, FOXK2, AKAP5, JAK1, RAB7A, SLC6A6, GALNT3, DAZ4, ROBO1, ERI1, DHX40, ONECUT2, IKBIP, PTPN3, USP24, LGI1, UBTD2, CCNJL, UTRN, ITPK1, PPARGC1A, LSAMP, COL25A1, SLC4A7, UBR5, KLHL20, YWHAE, CALU, MTHFD1L, MNT, ELOVL5, DMD, CHAMP1, NAV3, CPSF6, CYP24A1, NRAS, CEP350, CLEC2D, GUCY1A2, MAP3K21, WWP1, POU2F1, SYNCRIP, JDP2, TCF7L1, SOCS6, ELL, ADAM19, SCN9A, GJA1, ZBTB21, LRPPRC, CAPZA1, PSMD7, PELI1, HS3ST1, CCDC117, ZNRF3, RALA, DBX2, PITX2, LPGAT1, AGO1, KLHL28, SLC38A7, SPHKAP, SOS2, NUAK1, RTKN2, SBNO1, CEP41, GSKIP, MFN1, SMAD2, COCH, NEDD4, CUL2, CLASP2, VAPA, C9orf72, TTPA, NAP1L3, SCP2, RBFOX1, STAC, HELZ, AFAP1L2, CREB1, FOXP2, STK35, ELOC, PGM3, AGFG1, PROSER2, SATB1, HNRNPH2, ERG, SMAP1, KIT, SEC22C, PDE7A, CCDC6, CSNK2A1, DENND11, KCNA3, RNF145, PRKACB, TMTC2, TTPAL, MAML1, LRRC17, KHDC4, HNRNPK, TRIM33, PDK3, PICALM, STC1, MYC, DNAJB14, MAGI2, PATZ1, UBE2V2, ABL1, CLXN, PDK1, ZIC4, RBM12, TRAPPC14, BIRC6, FAM13A, LIN28B, RAB11FIP2, USP38, RUNX2, TENM3, IPCEF1, SNRK, AKT3, ATP6AP2, ATP10D, NUCKS1, HOXA3, SEMA3E, ABHD3, PRPF38B, DAZ1, EIF2B1, TPM3, EPS8, MRPL30, DCX, IPO5, SAMD4A, ENOX2, ELMOD2, PTGES3, RAPGEF4, FRS2, NCBP1, TDG, GNPDA1, CPEB1, ABHD5, SPATS2L, HNRNPA3, ZFYVE9, HYCC1, ADAM22, NR6A1, MARS2, ZNF138, CYRIA, DNAJC13, SS18, CDC14A, CAMK2N2, PCDH10, SIRT1, PAK3, DTL, PGM1, NOL4, KPNA3, TENT5A, MAFG, PCLO, COL4A4, UBE2F, TENT4B, NUP50, ANKRD50, GABRB3, PHTF2, WDR36, CLRN1, SLC30A4, PBRM1, CUL5, AKAP13, GNPNAT1, MYO5A, HOXA11, PROSER1, TNRC6A, NUMB, CSNK1G3, FZD3, ZNF81, SPOPL, CEP152, CSF1, HOOK1, BUB3, SAMD8, SH3D19, MIMS2, DNAJC25-GNG10, ENDOD1, LHFPL3, MCTP1, FRK, PPP1R18, ITGA1, UNG, FHIP2A, KXD1, FGD6, PCMTD2, SOX6, NEGR1, MAP1B, YAF2, ARHGAP32, CAPZA2, GALNT7, HLX, RARG, DCTN5, RAB31, CACUL1, KIAA0408, ESRRG, FOXJ3, ATP2C1, ZNF280D, CHST1, USP47, SYNRG, AASDHPPT, NFATC3, ITSN1, SOS1, ANKRD44, BRD3, RNF128, TMEM170A, SLC6A9, DNAJC21, OMG, EYA1, WDR26, PAIP2, SOCS3, CAV1, MAP3K2, PYROXD1, LARP4, RETREG1, NR2F2, CDC40, MAPRE2, HS6ST3, LONRF1, STX2, DCUN1D4, GALNT1, COLEC12, MYBL1, OTUD4, PIAS2, EOGT, TPR, ZBTB34, CCDC80, SRGAP3, HNRNPM, ARL6IP6, RGS7BP, LUC7L3, FGF2, DIP2C, RPRD1A, ADGRL2, AFF4, HIVEP1, MSI2, THRB, CD109, LIFR, RAB28, CAMK2G, KHDRBS2, PCDH17, ARID4A, SLC35F1, IFT20, CSNK1A1, EPC2, DBT, TMEM87A, FANCD2, FAM171A1, TBC1D9, COL1A2, SLITRK4, HDX, FBXO22, NEK4, ZPBP2, NCAM1, MIER3, ATP6V1C1, ZNF22, PCDH20, DAZ2, GIGYF2, ZFYVE26, VOPP1, OPHN1, TSHR, FAM43A, DYRK1A, TBC1D15, PPP2R5E, SPRED1, REEP3, STK38L, CPNE8, AKAP9, HIF1AN, PRKAR1A, TARS3, KLHL5, HADHB, YWHAZ, SRSF7, RICTOR, PIK3R2, TTC32, IP6K3, RSL1D1, NTRK2, ATOSA, PPP1R14C, XRN1, BCL9, SYNPO2, KLF10, ZEB2, JMY, KCTD3, CHL1, KITLG, PAG1, PPP1R3A, FANCI, TMEM131, ANKRA2, PCDH9, TRIM23, CANX, SH3BGRL2, DLX5, SLC22A5, CACHD1, SEMA6D, RNF6, CEP19, MBTPS2, TMED7, CPEB2, KIAA1549L, TAF5L, MAP4K4, NT5E, MBTD1, BNIP3L, LRRTM3, SLC16A6, SLC35B4, RAB4B, SLC39A10, ID1, DLGAP2, LOX, GSK3B, AVL9, NMT1, UBL3, MMD, PCNP, ZNF644, THAP12, KLF7, DENR, DLG5, TNKS, DMXL2, GREM1, PPP1R2, ADRA2A, RPAP3, IGSF6, DPY19L1, XPO4, YPEL5, KIAA0232, BNC1, ADO, CCDC186, DCBLD2, ADRB1, LRP8, RAPGEF2, ZNF107, ZCCHC14, CCSER2, CNTLN, PDIK1L, PFN2, DNAJB9, MTA1, AGO3, HSDL1, CHD9, CHCHD4, ZNF445, ATG2B, PPTC7, FEM1C, DCUN1D3, PEX5L, ANKDD1A, TNRC6C, IRS1, RBM45, LMNB1, SCAI, PLPP6, SEMA3C, SH3GL3, RYR3, RAB8A, STX3, DENND10, FKBP5, LRRC40, GCC2, LCOR, DNMT3A, CREBRF, NBEAL1, KMT2A, NIPSNAP2, NUFIP2, TENM1, ANKRD28, DAG1, FNDC3A, RALBP1, TMEM181, OSBPL1A, NEMP1, NLGN1, GLCE, ARHGAP26, KDM2A, PIK3AP1, TFDP1, CNKSR3, RALGPS2, PIP4K2B, NAP1L1, FAHD1, DUSP8, ADRA1D, CBX5, EIF4E3, PER2, NKX2-2, UBE2K, OTX2, SLC41A2, UCP3, HUS1, MBNL1, SMARCA5, HIPK2, WDR44, MED12L, PTPN21, PHF24, ZNF608, ZCCHC2, PREPL, FAM13C, E2F7, ORC2, PAPOLG, SAP130, ZNF267, TOMM70, CHST2, STYX, EPAS1, SYPL1, UNC5C, ADGRA3, GPRASP2, THSD7A, ELAPOR2, THOC2, NAA25, AMOTL1, PHIP, ARFGEF3, SETDB2, LYN, LIN9, PTEN, KPNA2, EML1, LPIN2, PCGF5, GPR176, SBF1, STOX2, TMF1, SCN2A, NPTX1, MSANTD3-TMEFF1, ZNHIT6, ITSN2, HIRA, KIF13A, VIM, ABCC4, CADPS, SYT2, TCERG1, SNX16, SETD7, RAB8B, ZNF518A, ASCC3, JOSD1, LATS2, MACIR, RAPGEF6, BRWD1, PHLDA1, DYRK2, VPS26B, PNN, CREBBP, PLCB1, RUNX1, IPO9, CNPY2, KLF9, GFPT1, ATP1A1, GOLM1, ATL2, MPP2, RNF141, NAA50, ABI1, VCF1, ZNF711, JADE3, DDX5, STK39, JAZF1, ANKIB1, TRPS1, SYT14, ADAMTS9, BCL2L11, MIB1, PRELID3B, EPB41L4B, ZNF641, HSPE1, NRIP1, PARVA, NRXN3, STK17B, ORC5, GCLM, HERC2, CCDC43, ANKRD17, FGD4, SLC12A6, GAS2, ZBTB38, TULP4, AKAP10, CREBZF, KLF12, SIAH1, FIGN, TCIM, LCLAT1, MAGT1, PPP2CB, USP25, STRIP1, RNF220, CYTH3, MAT2A, PRRG1, C21orf91, GTPBP10, EFNA3, MYT1L, PDE5A, TRAPPC10, ATF1, MXD1, RAD21, RHEBL1, RB1, UBXN2B, KPNA6, SLC5A3, KLHL9, CHD1, USP48, PLEKHH1, CSTF2T, PAXBP1, ZNF200, EAF1, ARL10, RFK, YTHDF3, PRRX1, MEF2C, FAM20B, PGP, ZDHHC3
Column: Table5.xlsx-mirDIP_30a-Gene_Symbol

Genes (1447): FBXL17, TENM3, TAX1BP1, LONRF1, AVL9, ABI2, STX16, CPED1, RBMX, JADE1, ILDR2, USP6NL, STRN, FKBP3, MYO5A, ISCU, RTN4R, SRSF7, MAP3K19, KDM3A, THOC2, TRIM2, SNX16, VOPP1, FBXO33, PROSER1, SEPTIN7, SBF1, PRKAA2, KLHL9, DCUN1D4, C1GALT1, SCML1, RAB32, CCNK, PAG1, ANKFY1, PTPN21, DDX6, AFAP1L2, MOSPD2, FAM20B, FAM81A, LAMA4, NAGPA, ITPK1, ABHD5, WDR36, OSBPL8, ANKRD28, MAGI2, HOOK1, CLOCK, THSD7A, RAPGEF6, GTPBP10, IFT20, C6orf62, WDR7, SAMTOR, NR2F2, FOXD1, TRIM67, VANGL1, BCL6, TSN, EDC3, GAN, FXR1, ELOC, RBM7, EOGT, NFAT5, SNX18, REEP1, CDC37L1, LMBR1, MBTD1, ANO4, TASOR, SAP30, DDIT4, IL33, ALG9, LMNB1, NDUFA10, FAR1, CAMK2N2, PTP4A1, PRDM1, SEC23IP, STXBP5, ATP2A2, EDEM3, KRAS, ATP6V1C1, ATP2B4, COL13A1, RASA1, PCDH10, DMXL2, UBE2D1, TPK1, ABHD2, PLAGL2, NLGN1, IRS1, TOP1, CAB39, KPNA2, CAMK2G, ERI1, STC1, TOMM20, LARP4, GALNT13, SP4, IKBIP, NAA50, PTGES3, CREBRF, RIMKLA, ADRA1D, EPHA7, NSD2, TRPM7, COL9A3, FEM1C, QTRT2, JPH4, SLC22A5, CAT, PHLDA1, UBE2G1, AFF4, RAP2C, CHD9, THRB, ZBTB38, SGMS2, FOXK2, RAPGEF2, KPNA3, SNRK, LMBR1L, PDSS1, CCP110, RASSF8, PLAG1, FGD4, FOXJ3, DCTN4, TMEM106B, PRKACB, DOP1B, DESI2, KLHL15, SEC23A, RREB1, ANKHD1, ZCCHC10, SLC35D3, RAB11FIP2, SYT14, CCSER2, HAUS2, DNM1L, NAV3, ITGA1, DLL4, ASPH, FRMD6, LYN, PATZ1, LRCH2, GK, ANKRD50, FZD3, PDE4D, SGTB, FHIP2A, MICAL1, SOCS6, TTBK1, MAF, HSPA5, ZNF107, AKT3, PPP3R1, CHAMP1, PELI1, TMF1, SSR3, MFN1, CPEB4, CAST, PLCB1, TRIM37, SH2B3, NR3C1, ME1, TMEM181, BTBD7, CPEB1, NR2C2, NUFIP2, KMT2C, SULF2, RFX7, SMARCA5, PFN2, PAAF1, TBX3, STK26, LSM14A, SLC1A3, RPRD1A, RAB8A, STK38L, SEMA3A, CBFB, STAU1, NCKAP1, TRAPPC10, MBD1, PCLO, ATG12, DEPDC1B, ZNF138, RNF125, EYA1, KLHL20, CREBBP, ZNF22, OTUD6B, LCLAT1, ICA1L, SNX10, HOXA3, SSR1, ZNF711, MED12L, SS18, ZMYND8, TCF7L1, CELF2, STX3, PITX2, HIRA, TNFSF10, JARID2, FGD6, CDK19, ADO, MAP4K4, TMEM87A, ANKIB1, MAP3K4, ATXN1, DMD, TRAPPC14, RNF141, TXNDC5, XRN1, ZBTB21, S100PBP, CCDC186, CNTLN, GABRB1, COL1A2, VPS37A, SPOPL, SLITRK4, MEX3B, ABI3BP, PTPN13, PGCKA1, LGI1, ZNF430, ATF1, SCN1A, YES1, PDK4, EXTL2, PAPOLA, ZBTB41, NEUROD6, TULP4, UBTD2, DORIP1, GCLM, NRBP1, FGF2, SMARCD2, SCN2A, PTPRD, RNF220, DPY19L1, EIF2B1, TLL2, ANKRD17, SERBP1, IER3IP1, GOLGA8B, AKAP5, CCDC117, GNPNAT1, PTPRK, PAWR, SLC35F3, MYT1L, GNA13, MIA3, MIB1, BRWD3, STX12, CPEB3, MCCC2, ITGA6, CILK1, KATNBL1, UBL3, RASGEF1B, PAK3, VPS26B, TNPO3, DBX2, PIP4K2B, POU2F1, PAFAH1B2, METTL4, LYRM2, MICOS10, TMED7, ASCC3, C9orf72, RARG, MYO5C, OSTM1, ZNF382, SSH2, YAF2, PPP1R14C, MTDH, ATP2C1, NOL4, KITLG, PARP16, DAG1, SLC38A1, CACHD1, RMDN1, KDM2A, CUL2, UBE2F, TRPS1, MIER3, RNF128, DNMT3A, EIF5A2, RAP1B, FRYL, PIAS2, LOX, C4orf46, NUMB, ABI1, IRS2, FLRT3, ZNF280D, UBXN2B, CEP350, FAM91A1, ZBTB39, CALB2, SYNC, TNRC6B, EML4, C5orf24, IFT70A, PANK3, ZDHHC21, SYNCRIP, HMGN4, IGSF6, ZNF518A, ARL6IP6, HOXB7, CAMK2D, ADAMTS5, ATL2, WDR26, FBXO32, DIP2C, GFM1, JAG2, PLCL1, FAM110B, MFSD6, DYRK2, GAS2, CDC14A, TBC1D15, ADAM12, PIP4K2A, ZCCHC14, KLHL2, PCNX1, STRIP1, GJA1, NACC2, MBNL2, ATP6AP2, GREM1, EGLN1, NRCAM, KCNA3, ZNRF1, EPB41, COL25A1, ZNRF3, COCH, EFNA3, ADGRL2, CDC14B, ELK3, IPO5, NSL1, SPEN, FKBP5, MEF2C, CCNE2, CDC40, MINPP1, DLGAP4, SLC25A33, TMCC1, B3GNT5, SYPL1, STK35, NEDD4, ABLIM3, PDP2, TMEM45B, MEAF6, INVS, HOOK3, RBFOX1, SH3GLB1, JAZF1, ERGIC2, VKORC1L1, CEP170, DNAJC13, CSTF3, RAB28, MNT, PDE7A, NUP50, ESCO1, REV1, CCDC6, FBXO45, DHFR, PPP3CA, KHDC4, PIK3CD, CARF, UTRN, CD59, LRP8, BRMS1L, RUNX1, RGS7BP, SELENOW, CHMP2B, P4HA1, ELAPOR2, BAZ2B, TAF4B, CLCN4, ADORA2B, R3HDM1, RAB23, NXPE3, CUX1, GRB10, GRIA4, OMG, DNAJC25-GNG10, SH3GL3, MAPRE2, ATAD2B, RABGAP1L, ZIC4, FAM13B, FRZB, PYROXD1, STAG2, LHX8, HERC2, CCKBR, GBP1, CHD7, PTEN, ERBB4, SMAD2, TVP23B, CNKSR3, MSANTD3-TMEFF1, ZDHHC3, CRKL, SATB1, PRKAR1A, MTHFD1L, CAP1, ADRA2A, YAP1, DUSP8, NUCKS1, MRPL30, MAP3K12, CANX, PRDM10, APC, PDE5A, TMEM47, CCNT2, MTHFR, ZBTB10, MTX3, NT5E, NAP1L3, KLHL28, STIM2, CDK12, CNPY2, SLC38A2, XPO7, SCN3A, NUS1, GNAO1, NEMP1, SOS2, QKI, SLC36A1, GALNT2, DHX40, TMEM170A, BCL2L11, PRRG1, UTP25, KIAA0408, FAM133A, DDX5, EP300, GLDC, RAPGEF4, IKZF2, MAP1B, TAB2, SLC6A9, GALNT3, FAHD1, SOBP, SESTD1, DGKE, DNAJC27, PLPPR4, ABL1, TRIM23, RALA, ARFGEF1, ZNF445, PPP1R18, COL12A1, JAK1, CD109, MTR, RIF1, UBE2I, ZNF608, CLCC1, KLF9, ZFAND5, SOCS1, TMEM131, SOCS3, ZNF148, SLC35A5, TUSC3, PIK3R2, SCAF11, ACTR1A, LIMD2, GNPTAB, ARMC1, GLCCI1, PROSER2, NRIP1, RAB31, SEC24A, MYBL1, COXFA4, UNC5C, NAPG, SOX4, GNG10, ADRB1, CARS1, ATP5MC3, ERLIN1, WASL, CD2AP, TBC1D9, CRTAP, LCOR, GNPDA1, IPO9, CUL5, AHCYL2, TRAK1, ROBO1, GPRASP2, TMOD2, RNF19A, BIRC6, LSAMP, KCNK10, C21orf91, MMD, GRM3, LIN9, RANBP3L, ADAT2, DCBLD2, USP25, HDX, TCIM, THAP12, SETD7, KCTD4, TP53INP1, CSTF2T, CAPZA1, HNRNPA3, ANGPT2, NEGR1, NTRK2, PLEKHM3, DOK6, YWHAZ, TPR, B4GALT6, MECOM, ST8SIA4, HNRNPH2, AMOTL2, ETNK1, RSBN1, ZNHIT6, BRD10, PRPF38B, UBE3C, PDK3, HCFC2, ACAP2, ANKRD6, MTHFD2, XPO1, RAI14, NAA25, CCDC43, CCDC97, DGKZ, MARCHF6, VAPA, DENND6A, ROCK2, CSF1, FAM107B, BCLAF1, WWP1, SDAD1, ABCA1, TGFA, NCBP1, RFX2, RSL1D1, LIMCH1, CREBZF, FOXP1, DCTN5, TAOK1, CAPZA2, SH3PXD2A, ATF2, BDP1, RUBCNL, STAC, CSNK1E, AGO1, ARK2C, CCNJL, ARID1A, ANKH, LCORL, CYTH1, LRRC40, RYR3, SLC39A10, TSHR, KIF16B, SLC12A6, SLC25A36, KIF13A, INO80D, ARHGAP32, PDIK1L, DPP8, EPHA4, POGLUT3, GPR137C, UNG, CUL4B, PPP2R5E, CHST1, PCDH9, ARMH3, SEMA3C, RAB4B, E2F3, WDR44, GNL3L, KHDRBS2, HS6ST2, KXD1, ATP1A1, BTBD10, PPP1R9A, PTGR2, BRWD1, EBF1, TFDP1, CALU, DEXI, ESRRG, KMT5B, MBTPS2, PRKAB2, GOT1, CHST2, CAPN5, TCEANC2, CEP19, GMEB2, GTF2H1, ATP2B1, CA10, LARGE1, LPGAT1, SPAST, HS6ST3, RNF19B, ONECUT2, PAIP2, NFYA, ZDHHC20, TIA1, GLI2, GFPT1, LRRTM3, XPNPEP3, KLF7, MACIR, SRSF4, TENT4B, FAM171A1, PHACTR2, KPNA6, MBNL1, FAM43A, DPY19L4, REV3L, DNAJB14, SLITRK3, RALB, SATB2, LIFR, HIPK2, GCLC, SLC7A6, GIGYF2, BCOR, FGF5, PCNP, NBEAL1, SCN9A, IREB2, TASP1, PDS5B, RAB15, NRAS, EPAS1, DLG5, FUCA1, PPARGC1A, JOSD1, DLGAP2, EGR1, SEMA6D, YPEL2, TBL1XR1, YTHDF3, SLC26A2, KIAA0232, CYB561, AP2A1, ITSN1, ATG5, SRP72, PSMD7, ZBTB7A, NPAS3, ARID4A, DSTYK, CFL2, CSAD, DENND11, TAF5L, HSPE1, BRD3, TOMM70, AGO3, MLXIP, SCAMP1, ID1, TENT2, DENND10, SCYL3, TNRC6A, LRRTM2, SMG7, GNAI2, KHNYN, ELAVL2, CAMK2N1, CELF3, PRUNE2, CEP63, ENDOD1, FAM13A, ZCCHC24, RB1, MBOAT1, PUM2, LAMP2, RUNX2, PON2, MBNL3, ZNF641, HSDL1, UBAC1, NCKIPSD, RAVER2, LRP6, DLX5, ADAMTS9, SLC17A8, LRRC17, NCAM1, UBE2D3, GALNT1, SAMD4A, ADAM19, RNF145, SLC38A7, ZKSCAN1, PTPDC1, REEP3, HS3ST1, TCERG1, SALL1, PSIP1, CPD, BNIP3L, SETD3, DLGAP1, ATP10D, FRS2, SYNPO2, YPEL5, OSBPL1A, UBE2K, FOXP2, ORC2, MKRN3, CADM2, TENT5A, MIMS2, SSX2IP, NR6A1, MAP3K5, SGCB, SNX33, CPEB2, PCDH19, VAV3, STX2, OPHN1, ZNF267, TRIM33, MARS2, EED, SLC30A4, SYNGR3, ANP32E, HNRNPM, ATXN7, TET2, LIN7C, JADE3, ANKRD44, GARRE1, CPNE8, MLLT6, CDKN1B, NHLH2, CELSR3, ARID4B, RAB11A, SBNO1, ATP9B, ADAR, PSD3, RUNX1T1, SHISA9, ADAMTS3, ADAM22, ARID5B, INTS8, CDC73, LRPPRC, GOSR1, USP47, DDAH1, EXOC8, ABHD3, NECAP1, CREB1, CFDP1, KCTD5, BUB3, CAPRIN1, CCDC80, CLCN5, SLC35F5, NUFIP1, SAP130, TIMP3, CDCA7, ZBTB11, NPAT, GUCY1A2, HDAC9, DCX, STXBP1, MEIS2, DNAJC21, VCF1, DNAJB9, PPP1R2, SUB1, RAB10, OSBPL11, IGF1, SOX13, USP24, SH3RF1, GALNT7, LATS2, PRKAA1, FLT1, B4GALT5, SLC6A6, WDR76, PRELID3B, ADCY1, OTX2, LYST, GRIA2, PCGF5, NUDT11, CBLB, JDP2, ITGB8, LPP, ARHGAP26, PBRM1, BCL9, MAP3K2, PPP2CB, EPB41L4B, SENP6, ZDHHC17, DNAJB4, FANCI, FGFR3, ARPP19, NUAK1, ACTC1, TPM3, TOB1, DDX3X, PRPF40A, MAST4, ERMP1, WNK3, PGM1, CBX5, PAPOLG, LRRC8C, MAT2A, SLC5A3, TWF1, NDC1, RAB3IP, TSC22D2, ASB3, NFIB, ZNF200, VAT1L, PHIP, P4HA2, ANKDD1A, RAB8B, VCPIP1, TNPO1, AASDHPPT, ZC3HAV1, PRTG, SLC35B4, SLC41A2, OSBPL3, SAMD8, FBXO11, TMEFF1, BRD8, INIP, UBR5, CNOT6, CHCHD4, SRGAP3, EIF4E3, FZD6, RETREG1, SLC30A1, RRAD, LRFN2, XPO4, NPY2R, PICALM, KANSL1L, FBXO22, CISD1, PCGF3, MCTP1, RNF216, GRM5, CNKSR2, ACVR1, MPP2, DCUN1D3, SOX6, YOD1, SASS6, ITSN2, MAML1, UBN2, ARF4, NMT1, CHURC1, EMB, GLCE, ANTXR2, RBM45, TSLIG3A, WIPF1, PIK3AP1, IPCEF1, KIT, HIVEP1, RAB7A, NRP1, IGF1R, SELENOT, PAXBP1, ZFYVE26, SEMA6B, FBXO34, CADPS, GCC2, CACUL1, SH3D19, MARK1, PCDH20, ATRN, HELZ, PHC3, COLEC12, YTHDC1, GK5, HLA-B, HNRNPK, ARL10, SLC12A2, OXR1, PGM3, FAM13C, SHTN1, SCN8A, SPHKAP, SETDB2, PLEKHH1, UBE2J1, ATG2B, ATMIN, RUNDC3B, TMEM167A, ELMOD2, SLC16A6, GORAB, DYRK1A, RNF24, ARFGEF3, TNKS, AKAP13, ZCCHC2, SEC22C, MOG, NCOR1, ETS1, DBT, RGL1, CLASP2, TMEM178B, ZNF644, USP48, HUS1, SPATS2L, OSBPL6, SOX9, JAKMIP2, PHTF2, STK17B, UBE2D2, SLC7A10, EIF1, ATP8A1, GCNT2, ADGRA3, PPID, EML1, AVEN, PER2, TENM1, BCL11A, DNAJA2, ORC5, MAP3K21, STOX2, MCF2L, FOXG1, PFKFB2, ELL, NEK4, AKAP9, UBN1, FBXL20, AP3S1, SAMD12, CACNB4, PIGA, USP37, TTC33, RALBP1, NFIA, DOCK7, PLS3, PCMTD2, LHFPL3, MSI2, HADHB, PGP, CACYBP, RCBTB1, NFATC3, DOLPP1, LUC7L3, DENR, CHD1, CAMSAP2, USP32, ZFC3H1, C1S, NAP1L1, NAALADL2, ATXN7L1, SLC35F1, RAD23B, EEA1, RPAP3, MZT1, RARB, CPSF6, AKAP10, DNAJC19, MTF2, PPP1R12A, OTUD4, HLX, YIPF6, MPRIP, LGI2, CYRIA, NIPSNAP2, SYT2, AZIN1, BIVM, TTPA, LRRC8D, CHL1, RIMBP2, SCP2, UBQLN2, RORA, TBPL1, MYC, RASAL2, KIAA1549L, GOLGA4, PCDH17, CBX3, LDLRAD4, USP1, ATP11C, ABCC4, ZEB2, DLST, ABRAXAS2, CEP41, RHEBL1, NFKB1, PDCL, JMY, ZNF217, SHOC2, TEAD1, PPARGC1B, FUBP3, FNDC3A, SIAH1, SIRT1, POP1, SMCHD1, GPR176, AGFG1, SCAI, LTN1, TMED10, SMG1, CYTH3, CALCR, IDH1, CAV1, GOLM1, PTPN3, MAPK6, PARVA, ZNF24, ZFHX3, CEP152, GPR158, LRRC58, BMPR2, HERC3, USP22, CIT, ZNF714, TMEM170B, AMOTL1, SETD5, EPC2, PLEKHO2, SOS1, NKX2-2, PRLR, YWHAE, TTC32, RAP2B, VIM, ANKRA2, TBC1D10B, SYNRG, ARF6, RHOB, CCDC71L, EDNRA, KMT2A, TOR1AIP2, EIF2AK1, EPS8, MAGT1, MXD1, UBA6, TIMM8A, GPCPD1, LSS, SPRED1, CSNK1A1, EAF1, SEMA3E, RBM12, PREPL, PURA, ERAP1, MAN1A2, ZBTB18, MTA1, ZBTB34, ERG, KLF3, TMTC2, SP3, PLPP6, SPCS3, RAB2A, ADAM9, HIF1AN, UBR3, ODF2L, BRD1, NPTX1, PRRX1, GID4, KCTD3, TSFM, ARL4A, MECP2, TDG, BECN1, KLHL5, TARS3, MAFG, ENOX2, TTLL7, SLC7A11, PTGFRN, GPR180, SRSF10, SNAI1, UCP3, CEP76, AP2B1, GFPT2, SEC62, RCOR1, NEDD4L, ELL2, GNAI1, PPTC7, GNA12, MLLT10, PEX5L, PPIL3, CLEC2D, GSKIP, PDK1, SMAP1, STYX, UBE2V2, COL4A4, ZNF521, METAP2, DPYSL2, MIER1, BCL11B, ZNF81, GABPA, SLC4A7, MOB1B, NDEL1, ZFX, ZBTB44, NHS, RAB22A, RICTOR, MRTFB, DCLK1, NF1, TBC1D23, RNF6, ASH1L, PNN, ZFYVE9, CSNK2A1, ELOVL5, USP38, STK39, NR4A2, RALGPS2, GSK3B, RSBN1L, IP6K3, NRXN3, PHF24, TRDMT1, ATG16L1, LPIN2, RFK, TCF7L2, ARHGEF6, NIN, KLF10, FRMPD1, RO60, AP4E1, ANKRD13C, GATM, SH3BGRL2, RAD21, LMLN, GABRB3, FAABTP, TTPAL, RNF150, TMED2, KLF12, TNRC6C, CSNK1G3, UBQLN1, CAMK4, FIGN, SYNJ2, FGF7, FCHO2, TMEM121
Column: Table5.xlsx-mir-30a_brain_targets-AAK1

Paper: PMC12900758 (part 2 of 3)
